Source: Rummagene, which extracts columns of genes from supplementary tables. Genes are given as human symbols even where the study used another organism, and not in the table's order.

Genes (49): RPL34, MT-CO2, RPS5, RPS6, HLA-DPA1, RPL30, MT-CYB, RPL13, RPLP2, RPS23, CD79A, RPS7, RPL39, MS4A1, RPL11, RPS3A, RPLP1, RPL15, RPL21, RPS14, RPL29, RPS13, HLA-DRA, RPL18, HLA-DPB1, BANK1, CD52, RPS19, RPL31, CD37, CD79B, RPL14, HLA-DRB1, RPL37, RPL27A, RPS27, RPL36, RPL23A, RPS2, RPS29, RPL5, CD74, RPL32, MT-ND4, HLA-DQB1, MT-CO3, RPS18, RPL18A, RPL13A
Column: 41467_2025_59341_MOESM5_ESM.xlsx-Total_cell_type_marker_top_50-B_cells_gene

Genes (36): LMAN1, ELL2, SELENOS, RRBP1, FKBP11, SLAMF7, PLPP5, SEL1L, MZB1, SSR3, JCHAIN, PRDX4, ERLEC1, HSP90B1, ITM2C, JSRP1, TXNDC11, DERL3, ST6GAL1, TENT5C, POU2AF1, SDF2L1, CD79A, FCRL5, SPCS3, HERPUD1, NUCB2, SDC1, FKBP2, SSR4, SEL1L3, HDLBP, SEC11C, PIM2, XBP1, SYVN1
Column: 41467_2025_59341_MOESM5_ESM.xlsx-Total_cell_type_marker_top_50-Plasma_cells_name

Genes (49): KLF5, SPRR1B, JUP, DSG3, CSTA, CALML3, PERP, DSTN, PKP1, RPL8, IFI27, S100A10, S100A8, PRDX1, ACTG1, KRT17, MT1E, S100A6, KRT6A, DSC3, SPINT2, ANXA2, SFN, CD9, TUBA1C, TXN, GAPDH, GPX2, FABP5, RPL7A, S100A9, TACSTD2, RPL35, KRT6B, S100A14, CXCL14, KRT5, KRT16, SDC1, DSP, KRT14, S100A16, S100A11, CSTB, PPIA, FXYD3, HSPB1, GSTP1, S100A2
Column: 41467_2025_59341_MOESM5_ESM.xlsx-Total_cell_type_marker_top_50-Cancer_cells_name

Genes (50): TM4SF1, TFPI, CALD1, SPTBN1, MMRN1, HSPB1, TIMP1, GNG11, LAYN, PECAM1, MTUS1, EGFL7, ARL4A, ARHGAP29, IGFBP7, MDK, PTMS, PDPN, CD9, RAMP2, TIMP3, FKBP1A, ANXA2, CLDN5, CNN3, CAVIN2, BEX3, AKAP12, MYCT1, ECSCR, HYAL2, VIM, NNMT, TFF3, CRIP2, TIE1, EFEMP1, MYL12B, PPFIBP1, TCF4, APP, CCL21, SOX18, LAMA4, ANGPT2, IFITM3, PRCP, S100A16, CD99, CD59
Column: 41467_2025_59341_MOESM5_ESM.xlsx-Total_cell_type_marker_top_50-Lymphatic_endothelial_cells_name

Genes (50): ENG, PLVAP, GNG11, SPARCL1, AQP1, CRIP2, MTUS1, RAMP3, HYAL2, SPARC, RNASE1, PRSS23, IFITM3, ESAM, NPDC1, COL4A2, PRCP, VWA1, RAB13, COL15A1, IGFBP7, CD93, APP, CD59, PECAM1, VIM, ITGA6, TCF4, IGFBP4, CNN3, CLEC14A, TM4SF1, IFI27, EMP1, EPAS1, VWF, SLCO2A1, COL4A1, SOX18, CD34, FKBP1A, RAMP2, PDLIM1, HSPG2, A2M, ID3, ECSCR, ADGRL4, MGP, CALCRL
Column: 41467_2025_59341_MOESM5_ESM.xlsx-Total_cell_type_marker_top_50-Endothelial_cells_name

Genes (50): RARRES2, VCAN, IFITM3, COL5A2, IGFBP4, LUM, POSTN, FN1, SFRP2, CNN3, SERPING1, CALD1, IGFBP7, LAPTM4A, FBLN2, THY1, LGALS1, PCOLCE, COL6A1, SPON2, SERPINH1, NNMT, SPARC, COL5A1, COL12A1, FSTL1, CTHRC1, C1S, AEBP1, COL3A1, COL1A2, MMP2, MMP14, FBN1, CD63, CTSK, COL1A1, COL6A3, PRRX1, TIMP2, SELENOM, C1R, TPM2, RCN3, DCN, MXRA8, BGN, MYL9, ISLR, COL6A2
Column: 41467_2025_59341_MOESM5_ESM.xlsx-Total_cell_type_marker_top_50-Fibroblasts_name

Genes (50): RGS5, SERPING1, SPARC, ADIRF, COL6A2, ACTA2, PCOLCE, COL1A2, MFGE8, MYL9, MAP1B, COXFA4L2, CAV1, CAVIN3, LGALS3BP, CALD1, COL4A2, MYLK, C1R, LGALS1, PPP1R14A, IGFBP4, COL3A1, COL14A1, SOD3, EPS8, SELENOM, DSTN, LHFPL6, CRIP2, A2M, FILIP1L, NNMT, SPARCL1, IFITM3, CST3, AEBP1, CPE, C11orf96, COL1A1, CNN3, COL4A1, TAGLN, TIMP1, MGP, TPM2, IGFBP7, TPM1, BGN, COL18A1
Column: 41467_2025_59341_MOESM5_ESM.xlsx-Total_cell_type_marker_top_50-Pericytes_name

Genes (48): HPGDS, ALOX5AP, HDC, KIT, FOSB, TPSD1, TIMP1, PLIN2, ACSL4, BHLHE40, TPSB2, PTGS1, RGS1, CD69, ANXA1, SAMSN1, RGS2, RGS13, CTSG, IL33R, SLC18A2, CPA3, GATA2, ALOX5, MAOB, GLUL, SRGN, FCER1G, MS4A2, CLU, CD9, NR4A1, TPSAB1, P2RX1, HPGD, CAPG, CD63, CTNNBL1, CD44, LTC4S, LMNA, RAC2, RHEX, AREG, LAPTM4A, VWA5A, NSMCE1, VIM
Column: 41467_2025_59341_MOESM5_ESM.xlsx-Total_cell_type_marker_top_50-Mast_cells_name

Genes (49): LAMP3, FSCN1, HLA-DPB1, CSF2RA, CFLAR, GSN, HLA-DQA1, TMSB10, LSP1, HLA-DRA, PFN1, RASSF4, NFKB1, TYROBP, BASP1, CDKN1A, CCL22, HLA-DRB1, CLIC2, BCL2A1, GNG5, DAPP1, EBI3, LAD1, HLA-DQB1, TXN, CST7, NUB1, PPA1, GRSF1, HLA-DPA1, CCR7, GSTP1, GPX4, TMSB4X, ALDH2, ACTB, ID2, MARCKS, CD83, SYNGR2, BIRC3, CD74, DUSP5, IDO1, TBC1D4, CD86, MARCKSL1, GRINA
Column: 41467_2025_59341_MOESM5_ESM.xlsx-Total_cell_type_marker_top_50-Myeloid_mreg_DC_name

Genes (50): NPC2, CST3, ANXA5, CD14, MAFB, AIF1, TGFBI, LYZ, SERPINA1, FCGR2A, PLD3, HLA-DPA1, CTSD, CTSZ, APOE, TYROBP, CTSL, CTSH, ASAH1, GLUL, CTSS, PLAUR, FCGR3A, HLA-DRB1, FTL, FCER1G, CREG1, GPX1, MS4A6A, S100A11, C1QC, GRN, HLA-DRA, CCL3, FCGRT, CD163, SAT1, TMEM176B, C1QB, CSF1R, FTH1, SPI1, CAPG, MS4A7, CTSC, CTSB, PSAP, ACP5, C1QA, CD74
Column: 41467_2025_59341_MOESM5_ESM.xlsx-Total_cell_type_marker_top_50-Myeloid_Mono_Macro_name

Genes (49): SPI1, LST1, PAK1, MS4A6A, HLA-DMA, TYROBP, LGALS2, AIF1, HLA-DPB1, TMSB10, MNDA, ALDH2, HLA-DQB1, S100B, PFN1, PEA15, HLA-DRB5, TMSB4X, GRN, HLA-DQA1, GPX1, COXFA4L3, ACTB, HLA-DRB1, RGS10, MACROH2A1, YWHAH, HLA-DRA, HLA-DMB, TUBA1B, GSN, PPA1, CD74, CPVL, C1orf162, PPT1, CST3, GDI2, SPINT2, CTSH, IGSF6, FGL2, LYZ, CD86, HLA-DPA1, HLA-DQA2, SYNGR2, HCK, COTL1
Column: 41467_2025_59341_MOESM5_ESM.xlsx-Total_cell_type_marker_top_50-Myeloid_cDC_name

Genes (49): C12orf75, MPEG1, SPCS1, HERPUD1, ITM2C, CLIC3, TCF4, MS4A6A, CTSB, ALOX5AP, GPR183, IRF7, IL3RA, RNASE6, UGCG, HLA-DRB1, JCHAIN, HLA-DQA1, CXCR3, DERL3, HLA-DRA, IRF8, SERPINF1, DUSP5, LDLRAD4, LILRB4, CD74, SCT, SRP14, CCDC50, SEC61B, PLD4, EIF4A3, NPC2, GZMB, CST3, RNASET2, LILRA4, AREG, RGS2, MZB1, TSPAN13, PLAC8, PPP1R14B, PLP2, HSP90B1, SMPD3, TXN, GPX1
Column: 41467_2025_59341_MOESM5_ESM.xlsx-Total_cell_type_marker_top_50-Myeloid_pDC_name

Genes (46): SAT1, IVNS1ABP, S100A11, RNF149, PHACTR1, G0S2, FPR1, BCL2A1, SERPINA1, TYROBP, SOD2, FCGR3B, SLC25A37, S100A9, LITAF, IL1R2, FOS, NAMPT, CSF3R, FTL, PLEK, IER3, FTH1, CXCL8, CEBPB, SRGN, HLA-C, ACSL1, PLAUR, NFKBIA, IL1RN, ITGAX, HLA-B, S100A8, IFITM3, IFITM2, MXD1, IL1B, AQP9, MNDA, CLEC4E, ALOX5AP, TREM1, DUSP1, LCP2, IGSF6
Column: 41467_2025_59341_MOESM5_ESM.xlsx-Total_cell_type_marker_top_50-Neutrophils_name

Genes (48): RPLP1, RPL36, RPL27A, RPL32, RPS3, RPLP2, RPL9, RPL37, RPL21, RPL13A, RPL5, RPL23A, SPOCK2, BTG1, RPS6, TSC22D3, RPL3, PABPC1, RPL14, CCR7, SARAF, RPS3A, RPL11, RPL28, RPL31, RPS25, RPS18, RPL30, RPS14, EEF1A1, RPL18, RPS12, IL7R, RPL18A, ETS1, CD3D, RPL34, CD2, ZFP36L2, RPL15, RPS27A, RPS27, RPS29, SYNE2, RPL13, RPS15, RPS19, RPS2
Column: 41467_2025_59341_MOESM5_ESM.xlsx-Total_cell_type_marker_top_50-T_CD4_T_name

Genes (46): ICOS, MAGEH1, S100A4, SH2D2A, LTB, ACTB, PIM2, CARD16, DUSP4, GBP2, FOXP3, DNPH1, SPOCK2, PBXIP1, SOD1, SIRPG, CXCR6, IL2RG, CD2, PFN1, TBC1D4, BTG1, TNFRSF4, CD3D, CD27, ARHGDIB, BIRC3, RPS26, GAPDH, BATF, UCP2, PMAIP1, CD3E, GBP5, LCK, TIGIT, TNFRSF18, CTLA4, B2M, IL2RA, NCOR2, TNFRSF1B, IL32, ARID5B, CD7, LAIR2
Column: 41467_2025_59341_MOESM5_ESM.xlsx-Total_cell_type_marker_top_50-T_CD4_Treg_name

Genes (47): GZMK, NCOR2, CXCR4, TSC22D3, EVL, ID2, TMSB4X, TUBA4A, APOBEC3G, CD52, B2M, CD8B, GNLY, HCST, CD69, CCL4, CD2, RGS1, PLAAT4, CLEC2B, ISG20, GZMH, LAG3, GZMA, CD3E, CST7, NKG7, RPS29, PRF1, SH3BGRL3, GZMB, IFNG, RPL13A, CD8A, RPLP1, RPS27, CD3D, LCK, BTG1, ETS1, CD96, PTPRC, CD7, CD3G, CXCR6, IL32, CCL5
Column: 41467_2025_59341_MOESM5_ESM.xlsx-Total_cell_type_marker_top_50-T_CD8_T_name

Genes (50): TOP2A, GAPDH, ASPM, PCLAF, ACTB, HMGB1, TYMS, EZH2, PFN1, CENPF, BIRC5, CKS1B, SMC2, TUBB, UBE2C, MKI67, BUB3, KIF2C, PTMA, H2AZ1, DEK, TPX2, H1-5, ANP32B, HNRNPA2B1, KIF22, CD2, UBE2S, NUCKS1, HMGN2, CDKN3, CALM3, TMPO, H1-4, HMGB2, H4C3, MZT2B, H1-3, SMC4, H2AZ2, TUBA1B, H1-2, STMN1, PTTG1, ANP32E, NUSAP1, SNRPG, CEP55, RANBP1, RAN
Column: 41467_2025_59341_MOESM5_ESM.xlsx-Total_cell_type_marker_top_50-T_Cycling_T_name

Genes (48): APOBEC3G, ADGRE5, GZMH, KLRC1, XCL1, ZNF683, HOPX, HCST, CXCR4, ETS1, PTPRC, TMSB4X, CCL5, EVL, XCL2, PRF1, PTMA, ID2, CD52, RPLP1, CD96, GZMA, MT-CYB, NKG7, RPS27, MT-ND4, MT-CO3, MT-CO2, ZFP36L2, MT-ND5, BTG1, MT-CO1, CD69, UBB, DUSP2, KLRD1, IFITM2, CCL4, CTSW, TSC22D3, TUBA4A, CD247, DDX5, GNLY, AREG, GZMB, CST7, CD7
Column: 41467_2025_59341_MOESM5_ESM.xlsx-Total_cell_type_marker_top_50-NK_NKT_name

Genes (50): IFI44L, XAF1, LY6E, RPL31, RPS18, RPL19, RPLP2, RPL11, TRIM22, FTH1, RPS6, PABPC1, ISG20, SAMD9L, RPL37, RPL27A, RPL23A, MX2, RPS29, RPL34, STAT1, RPLP1, RPS16, ISG15, RPL14, RPL28, RPS25, HERC5, IFITM1, RPS27A, MX1, RPL13A, RPL18A, IFI6, RPS23, RPS3A, RPL21, RPL37A, RPS2, RPL10, RPS27, RPS12, IFIT1, RPL32, TPT1, EEF1A1, CCR7, RPL13, IFIT3, RPL30
Column: 41467_2025_59341_MOESM5_ESM.xlsx-T_NK_marker_top_50-CD4_T_ISG_name

Genes (49): UCP2, SMAP2, RPL31, SMARCA2, TNFSF8, SRGN, RNF19A, ITM2A, IL6ST, ACTB, TMSB4X, FKBP5, PLIN2, POR, EEF1A1, RPL11, RPL15, RPL6, RPS2, RPL29, RPL18A, RBPJ, ISCU, PDCD1, ICA1, KLRB1, RNASET2, RPS14, NMB, CXCL13, RPS18, SESN1, MT2A, FYB1, BATF, TNFRSF4, RPS27, NR3C1, TNFAIP8, NBN, RPL7, CHN1, H2AZ1, RPL34, ALOX5AP, RPL5, NAP1L4, RPS7, YWHAQ
Column: 41467_2025_59341_MOESM5_ESM.xlsx-T_NK_marker_top_50-CD4_T_pro_exh_name

Genes (50): RPL32, RPS27, RPS23, RPL13A, RPL18A, IL7R, RPLP0, RPL19, RPL7, RPL5, RPS2, RPS13, RPL29, RPS5, RPS25, RPS29, RPL15, RPS3A, EEF1A1, RPL30, RPL34, RPL18, RPL39, RPL27A, RPS14, RPS6, RPL21, RPLP2, RPL3, RPS27A, RPLP1, RPS3, FTH1, RPS18, RPL36, SARAF, RPL31, RPL23A, RPS7, RPL10, RPL9, CCR7, PABPC1, KLF2, RPL11, RPL37, RPL35A, RPL13, RPS12, RPL14
Column: 41467_2025_59341_MOESM5_ESM.xlsx-T_NK_marker_top_50-CD4_T_naive_centr_mem_name

Genes (48): PHLDA1, SH3BGRL3, NFKBIA, CXCR6, NR3C1, JUN, UBB, LY6E, B2M, ACTB, CXCL13, MYO7A, SAMSN1, ID2, CD3D, TNFRSF18, CTLA4, GADD45G, PRDM1, HSPB1, CD2, MAF, MT2A, TPI1, HSPA1A, UCP2, BHLHE40, RGS2, KLRB1, CCL20, SNX9, DUSP4, PDCD1, ALOX5AP, S100A4, IFNG, SMARCA2, RGS1, LAPTM5, S100A11, RBPJ, NAP1L4, CHN1, SOX4, SRGN, TMSB10, PLIN2, FKBP5
Column: 41467_2025_59341_MOESM5_ESM.xlsx-T_NK_marker_top_50-CD4_T_term_exh_name

Genes (50): MT-ND2, RPL31, HSP90AB1, ZFP36L2, RPL21, RPL13A, PPP1R15A, CXCR4, TNFAIP3, RPS14, HSP90AA1, TSC22D3, RPL3, BTG2, EGR1, DUSP1, DNAJB1, RPS18, FTH1, UBB, RPL23A, JUN, IL7R, RPL27A, JUND, NFKBIA, NR4A1, RPL18A, RPLP2, RPLP1, KLF6, CD69, EEF1A1, RPS27, JUNB, FOS, IER2, GADD45B, HSPA8, RPS3A, H3-3B, DNAJA1, ZFP36, RPL13, RPL32, FOSB, RPL34, KLF2, EIF1, ANXA1
Column: 41467_2025_59341_MOESM5_ESM.xlsx-T_NK_marker_top_50-CD4_T_effector_mem_name

Genes (50): EEF1A1, RPS28, RPL5, RPL30, RPL39, RPS27, RPL13A, RPL18A, RPS8, RPS16, RPS19, RPL27A, RPL18, RPL14, RPL23A, RPS14, RPL9, RPS7, RPL37A, RPS18, RPS12, RPL29, RPL11, RPS15, RPL13, RPS6, RPS25, RPL15, RPL21, RPS29, RPL41, RPL10, RPL35A, RPL34, RPL3, RPL19, RPL37, RPS3, RPLP2, RPS23, RPL32, RPS3A, RPS5, RPS2, RPLP1, RPL36, RPS13, RPS27A, RPL7, RPL31
Column: 41467_2025_59341_MOESM5_ESM.xlsx-T_NK_marker_top_50-CD4_T_effector_name

Genes (46): CARD16, TNFRSF4, TNFRSF1B, LTB, UCP2, SOD1, TNFRSF18, ICOS, DUSP4, NCOR2, IL2RA, PIM2, FOXP3, FCMR, TBC1D4, CACYBP, HPGD, RTKN2, TIGIT, RHBDD2, BIRC3, CTLA4, S100A4, UGP2, SAT1, PMAIP1, DNPH1, CCR8, GLRX, RGS1, PHLDA1, ICA1, MAGEH1, GBP5, PBXIP1, LAIR2, GBP2, CTSC, IL32, CD27, BATF, SPOCK2, B2M, ZFAND5, DUSP16, ARID5B
Column: 41467_2025_59341_MOESM5_ESM.xlsx-T_NK_marker_top_50-CD4_Treg_1_name

Genes (46): DNPH1, ICOS, SAT1, TNFRSF4, PRDX2, ARHGDIB, BATF, ENO1, IL2RA, ACTB, FOXP3, UCP2, GBP5, CD27, PBXIP1, SPOCK2, TNFRSF18, TMSB10, ATP5F1E, PFN1, MYL6, LAIR2, PKM, CARD16, LTB, CTSC, NCOR2, GBP2, IL32, B2M, CD79B, TBC1D4, GLRX, RPS27L, RPS26, CORO1B, YWHAB, CTLA4, SIRPG, UGP2, TNFRSF1B, TIGIT, IL2RG, GAPDH, S100A4, PIM2
Column: 41467_2025_59341_MOESM5_ESM.xlsx-T_NK_marker_top_50-CD4_Treg_2_name

Genes (48): CTSC, HSPA8, IL32, UBC, SOD1, JUN, ICOS, PHLDA1, FOS, KLF6, NFKBIA, TBC1D4, LTB, NCOR2, DNAJB1, NR4A1, GADD45B, FOXP3, IER2, HSPA1A, HSP90AB1, ARID5B, TIGIT, PPP1R15A, TNFRSF1B, CD27, PIM2, CARD16, FOSB, DUSP2, TNFRSF4, TNFRSF18, CTLA4, S100A4, BIRC3, HSP90AA1, PMAIP1, EGR1, DNPH1, JUNB, CORO1B, DUSP1, RGS1, SAT1, BATF, PRDM1, GADD45A, IL2RA
Column: 41467_2025_59341_MOESM5_ESM.xlsx-T_NK_marker_top_50-CD4_Treg_3_name

Genes (50): SPATS2L, COX5A, TMSB10, TYMP, MT2A, OASL, IFI6, SP110, BST2, EIF2AK2, NT5C3A, TIGIT, RNF213, IL2RA, ISG20, ISG15, IFIT1, IFI16, XAF1, DDX60L, IRF7, BATF, GBP2, EPSTI1, HERC5, IFI44L, UBE2L6, SAT1, SAMD9, CARD16, FOXP3, SAMD9L, TRIM22, GBP1, RSAD2, STAT1, B2M, IFI44, MX1, PARP9, IL32, MX2, LGALS9, SP100, LY6E, GBP5, IFIT3, TNFRSF4, S100A4, OAS1
Column: 41467_2025_59341_MOESM5_ESM.xlsx-T_NK_marker_top_50-CD4_Treg_ISG_name

Genes (49): DUSP4, TNFRSF1B, TNFRSF9, SOD1, CTLA4, GAPDH, GBP5, IL2RA, ICOS, MAGEH1, CARD16, ACTB, SAT1, PRDX2, PRDM1, SPOCK2, CD7, GBP2, NCOR2, GADD45A, LAIR2, IL1R1, SOX4, IL1R2, IL32, S100A4, UCP2, TNFRSF18, BATF, TIGIT, IL2RG, DNPH1, TBC1D4, ENO1, SYNGR2, MYL6, PIM2, PKM, TNFRSF4, CTSC, CCR8, ACP5, BEX3, B2M, CD27, LTB, CXCR6, FOXP3, GLRX
Column: 41467_2025_59341_MOESM5_ESM.xlsx-T_NK_marker_top_50-CD4_Treg_exh_2_name

Genes (49): BCL2L1, BATF, LAIR2, TNFRSF9, IL1R2, SH2D2A, ICOS, TNIP1, TPI1, CD7, S100A4, NINJ1, PSMA7, TXN, SYNGR2, MYL6, TNFRSF1B, CCR8, IL2RG, CD82, CUL9, PKM, REL, GAPDH, BIRC3, PRDX1, PTP4A3, IL32, SOD1, TNFRSF18, FOXP3, RPS26, CCL22, IL2RA, PARK7, TYMP, NCOR2, DNPH1, EFHD2, ACTB, CTLA4, GADD45A, PIM3, LTB, ENO1, TNFRSF4, EMP3, PFN1, CFLAR
Column: 41467_2025_59341_MOESM5_ESM.xlsx-T_NK_marker_top_50-CD4_Treg_exh_1_name

Genes (48): RPS2, RPL13A, PABPC1, FTH1, RPL19, RPL13, RPS3A, RPL7, RPL31, RPL29, RPL27A, SELL, FCMR, RPL37, RPL5, RPL11, RPS14, RPL30, RPS27, TPT1, JUNB, RPS6, RTKN2, RPL21, RPS27A, ARID5B, RPL18A, RPS25, RPS3, RPL34, SARAF, IL32, RPL9, RPS29, RPL14, RPL10, RPS13, RPL36, KLF2, EEF1A1, LTB, RPL32, RPL18, RPS18, RPL3, PBXIP1, BIRC3, RPL23A
Column: 41467_2025_59341_MOESM5_ESM.xlsx-T_NK_marker_top_50-CD4_Treg_naive_name

Genes (50): MX2, DRAP1, XAF1, OAS1, BST2, ISG20, PSMB9, OASL, DDX60, GZMB, IFI16, PLSCR1, NT5C3A, EIF2AK2, IFI6, STAT1, MX1, IRF7, SAMD9, IFIT2, CCL5, PLAAT4, NKG7, OAS3, CD8A, TMSB4X, UBE2L6, HERC5, IFIT1, ALOX5AP, MT2A, IFI44, ISG15, LY6E, LAG3, CCL4, IFIT3, RNF213, TRIM22, RSAD2, IFITM1, SHFL, HLA-C, GZMK, IFITM2, HLA-B, SAMD9L, SP110, IFI44L, GZMA
Column: 41467_2025_59341_MOESM5_ESM.xlsx-T_NK_marker_top_50-CD8_T_ISG_name

Genes (48): LAG3, CCL4L2, RPS29, CD99, GZMH, HLA-DRB1, IFITM2, LYAR, TMSB4X, HLA-DPB1, GLUL, LCP1, CD3E, CD8B, RPL13A, HCST, CXCR4, CD74, GZMK, ANXA1, SH3BGRL3, RPLP2, GZMA, PTMS, APOBEC3G, CD52, CST7, CCL4, ZNF683, GZMB, NKG7, KLRD1, GNLY, CD8A, LGALS1, HLA-C, S100A6, ALOX5AP, CD3G, HLA-DPA1, CLEC2B, PRF1, PLAAT4, HLA-DRA, GIMAP4, HLA-B, CD3D, CCL5
Column: 41467_2025_59341_MOESM5_ESM.xlsx-T_NK_marker_top_50-CD8_T_cytotoxic_name

Genes (49): PIK3R1, CLDND1, CD8B, RPL13A, DKK3, MT-ND2, MT-ND3, HLA-B, CRTAM, COTL1, GZMM, PIP4K2A, HLA-DPB1, CMC1, CCL4, GZMA, RPS29, CCL3L1, EOMES, APOBEC3G, CCL4L2, RPS15, CD44, SH2D1A, NKG7, MT-ND1, HLA-C, RPS27, RPL28, GIMAP4, PLAAT4, GZMK, RPLP2, CD8A, RPL13, CD74, DUSP2, TUBA4A, TNFSF9, CCL5, ITM2C, CST7, RPL27A, PPP1R14B, TRAT1, CXCR4, CD81, HLA-E, GIMAP7
Column: 41467_2025_59341_MOESM5_ESM.xlsx-T_NK_marker_top_50-CD8_T_effector_mem_name

Genes (46): CCL4, MYO7A, SH3BGRL3, IFNG, CD7, KLRC1, GZMB, HCST, CTSW, RGS2, SAMSN1, LAG3, PFN1, CD63, PTMS, CXCR6, GNLY, KRT86, GZMH, ALOX5AP, JAML, SIRPG, PHLDA1, NKG7, ID2, CLEC2B, CXCL13, CD52, PDCD1, RBPJ, SPRY1, CD8A, CD2, PRF1, HLA-DRB1, HAVCR2, ITGAE, CCL5, RGS1, CD3G, APOBEC3G, CSF1, CD8B, GZMA, CCL3, CD3D
Column: 41467_2025_59341_MOESM5_ESM.xlsx-T_NK_marker_top_50-CD8_T_exh_name

Genes (50): JUN, NKG7, FOSB, EGR1, IER2, CCL4L2, BTG2, TSPYL2, TAGAP, H3-3B, LMNA, UBE2S, CRTAM, TNFAIP3, SRSF7, MYADM, DUSP2, EIF1, FOS, CCL5, JUND, HSPA8, DNAJB1, CST7, HSP90AB1, UBB, DNAJA1, TSC22D3, CXCR4, NR4A1, ZFP36, GZMK, TUBA1A, TUBA4A, TNFSF9, HSP90AA1, ANXA1, PPP1R15A, NR4A2, RGCC, CCL4, ADGRE5, KLF6, CD69, SRSF2, DUSP1, YPEL5, NR4A3, JUNB, MCL1
Column: 41467_2025_59341_MOESM5_ESM.xlsx-T_NK_marker_top_50-CD8_T_naive_centr_mem_name

Genes (50): H1-2, TYMS, HNRNPA2B1, DEK, RANBP1, TMPO, PCLAF, MZT2B, PKM, CENPF, STMN1, H1-5, CALM3, RRM2, MKI67, TK1, ASPM, NUSAP1, TXN, CKS1B, H2AZ2, CEP55, ANP32E, H1-4, ENO1, NUCKS1, UBE2C, TOP2A, DUT, H2AZ1, BIRC5, KIF2C, GAPDH, KIF22, PFN1, EZH2, ANP32B, H4C3, PTTG1, TPX2, TUBB, PPIA, SMC2, HMGB1, HMGB2, CDKN3, HMGN2, SMC4, ACTB, TUBA1B
Column: 41467_2025_59341_MOESM5_ESM.xlsx-T_NK_marker_top_50-Cycling_CD4_T_name

Genes (50): PTMA, PTTG1, EZH2, GZMA, TYMS, H2AZ2, TUBB, H1-5, TPI1, BIRC5, CENPF, CCL3, NUSAP1, UBE2C, DEK, UBE2S, ANP32E, SMC2, CDK1, TMPO, HMGB1, MKI67, ANP32B, ASPM, PCLAF, H2AZ1, HNRNPA2B1, COX8A, CDKN3, PFN1, H1-4, KIF2C, H1-2, TPX2, GZMB, CKS1B, TOP2A, KIF22, CCL4, HMGN2, TUBA1B, HMGB2, STMN1, CXCL13, H1-3, MT2A, H4C3, SMC4, NUCKS1, ACTB
Column: 41467_2025_59341_MOESM5_ESM.xlsx-T_NK_marker_top_50-Cycling_CD8_T_name

Genes (49): CDK1, TUBA1B, DEK, KPNA2, SMC4, TUBB, GNLY, HNRNPA2B1, FCER1G, RAD21, TMIGD2, KIF2C, AREG, TMPO, ASPM, H1-4, CAPG, UBE2S, HMGN2, BIRC5, KIR2DL4, HMGB1, MKI67, TYMS, H1-3, PCLAF, GZMB, NUSAP1, KIF22, TYROBP, CKS1B, UBE2C, H1-5, H1-2, NCAPG, NUCKS1, CENPF, H2AC14, GZMA, HMGB2, STMN1, H2AZ1, KIF11, H4C3, CD7, TOP2A, KLRC1, H2AZ2, TPX2
Column: 41467_2025_59341_MOESM5_ESM.xlsx-T_NK_marker_top_50-Cycling_NK_name

Genes (48): ID2, DUSP1, BTG2, KLRC1, ZFP36L2, XCL2, GNLY, JUN, NFKBIA, MT-ND4, MAFF, XCL1, CTSW, DUSP2, ICAM1, IER2, FOS, JUNB, MT-CO3, CD69, ATF3, UBB, FOSB, TNFAIP3, AREG, EGR1, KLRB1, TYROBP, KLF6, MCL1, CEBPD, MYADM, KDM6B, PPP1R15A, ZFP36, NR4A1, JUND, GADD45B, BHLHE40, H3-3B, HSP90AB1, KLRD1, TGFB1, TSC22D3, TAMALIN, FCER1G, IFITM2, HSP90AA1
Column: 41467_2025_59341_MOESM5_ESM.xlsx-T_NK_marker_top_50-ILC_name

Genes (47): MT-CO3, IFITM3, SH3BGRL3, GNLY, ZNF683, RPLP2, ANXA1, ID2, GZMB, CST7, CD8A, XCL2, TXNIP, KLRD1, ZFP36, PIK3R1, RPS29, DUSP1, CD99, HCST, IFITM2, DUSP2, CXCR4, MT-ND2, RPS27, PARP8, MT-ND1, CTSW, HOPX, CCL5, SCML4, CD52, GZMK, CD69, CD8B, ZFP36L2, CCL4L2, AREG, CRTAM, MT-ND3, FOS, NKG7, CCL4, XCL1, GLUL, APOBEC3G, TUBA4A
Column: 41467_2025_59341_MOESM5_ESM.xlsx-T_NK_marker_top_50-NKT_1_name

Genes (49): GZMB, GZMH, MT-ND5, S1PR5, HLA-E, FCRL6, BIN2, C1orf21, CTSW, FGFBP2, MT-CYB, CCL4, PRF1, ADGRG1, MT-ND4L, MT-CO2, FLNA, CD99, CCL5, GNLY, MT-CO1, MT-CO3, ANXA1, SPON2, S100A10, CST7, CALM1, MT-ATP6, FCGR3A, SH3BGRL3, EMP3, TUBA4A, CD52, EFHD2, NKG7, KLRD1, BHLHE40, HLA-C, MT-ND2, HCST, TMSB10, ADGRE5, MT-ND4, PLEK, ITGB2, GZMA, TGFB1, ARL4C, MT-ND3
Column: 41467_2025_59341_MOESM5_ESM.xlsx-T_NK_marker_top_50-NKT_2_name

Genes (49): KLRF1, IFITM2, HCST, ITGB2, ADGRE5, FGFBP2, ADGRG1, MT-ATP6, GZMH, FCGR3A, NKG7, HLA-E, EFHD2, GZMA, PRF1, LITAF, GZMB, ARL4C, SPON2, CD247, CCL4, MT-CO1, MT-CO2, KLRD1, TYROBP, MT-CO3, PLEK, MT-ND4, CTSW, CCL3, S1PR5, CST7, BIN2, ID2, IER2, XBP1, FCER1G, GNLY, HOPX, ANXA1, TGFB1, CYBA, GSTP1, CCL5, EMP3, PLAC8, BHLHE40, FLNA, CLIC3
Column: 41467_2025_59341_MOESM5_ESM.xlsx-T_NK_marker_top_50-NK_cytotoxic_name

Genes (49): IFITM3, SRGN, XCL1, CLEC2B, ADGRE5, TGFB1, MT-CO1, KLRF1, HOPX, TSC22D3, CD69, FOS, CD7, BHLHE40, CEBPD, FCER1G, MAFF, DUSP1, ID2, IFITM2, ZNF683, STK17A, SH2D1B, ZFP36L2, KLRD1, IGFBP2, IER2, TXK, NR4A1, XCL2, KLRC1, ZFP36, GSTP1, MT-CO3, GNLY, DUSP2, BTG1, AREG, TXNIP, MT-ND4, KIR2DL4, TYROBP, GADD45B, FOSB, CMC1, NFKBIA, NKG7, CTSW, GZMB
Column: 41467_2025_59341_MOESM5_ESM.xlsx-T_NK_marker_top_50-NK_reg_CRTAM_name

Paper: PMC12059173 (part 1 of 2)
